Paper: PMC3268595
Gene lists read by software from the paper's tables and supplementary files (Rummagene). Names were converted to human gene symbols, whatever the organism studied; row order is not kept.

Column: fgene-02-00041.nxml--Gene
Caption: genes in the pathways in regulating HDL-C levels, and summarized the results in Table **2**  List of genes in the sterol transport/metabolism pathway with additional evidence of association with lipid traitsELA3AELA3BLDLRAP1NR0B2STX12DHCR24PCSK9PRKAA2ANGPTL3LEPROTLEPRHMGCS2PMVKFDPSAPOA2SOAT1CYB5R1APOBSNX17ABCG8INSIG2HDLBPSCAPCNBPSC4MOLPRKAA1HMGCS1HMGCRIL4APOMPPARDTRERF1CYP39A1NPC1L1PON1CAV1LEPAKR1D1PRKAG2INSIG1CLN8FDFT1CYP7A1CYP7B1SQLEVLDLROPRS1ABCA1CELRXRAABCA2IDI2IDI1CUBNCH25HOSBPL5CYB5R2TM7SF2DHCR7APOA1APOA4APOC3SC5DLSORL1SOAT2MVKSCARB1EBPLNPC2CYP46A1LIPCCLN6CYP11A1APOB48RCETPMBTPS1MVDSCARF1SREBF1STARD3PCTPFDXRNPC1OSBPL1AACAA2VPS4BLDLRLIPEAPOC1APOEAPOC2SOD1ABCG1SEC14L2APOL2APOL1SREBF2CYB5R3TSPOMBTPS2EBPNSDHL
Genes (102): ABCA1 ABCA2 ABCG1 ABCG8 ACAA2 AKR1D1 ANGPTL3 APOA1 APOA2 APOA4 APOB APOBR APOC1 APOC2 APOC3 APOE APOL1 APOL2 APOM CAV1 CEL CELA3A CELA3B CETP CH25H CLN6 CLN8 CNBP CUBN CYB5R1 CYB5R2 CYB5R3 CYP11A1 CYP39A1 CYP46A1 CYP7A1 CYP7B1 DHCR24 DHCR7 EBP EBPL FDFT1 FDPS FDXR HDLBP HMGCR HMGCS1 HMGCS2 IDI1 IDI2 IL4 INSIG1 INSIG2 LDLR LDLRAP1 LEP LEPR LEPROT LIPC LIPE MBTPS1 MBTPS2 MSMO1 MVD MVK NPC1 NPC1L1 NPC2 NR0B2 NSDHL OSBPL1A OSBPL5 PCSK9 PCTP PMVK PON1 PPARD PRKAA1 PRKAA2 PRKAG2 RXRA SC5D SCAP SCARB1 SCARF1 SEC14L2 SIGMAR1 SNX17 SOAT1 SOAT2 SOD1 SORL1 SQLE SREBF1 SREBF2 STARD3 STX12 TM7SF2 TRERF1 TSPO VLDLR VPS4B
